Gene lists read by software from the paper's tables and supplementary files (Rummagene). Names were converted to human gene symbols, whatever the organism studied; row order is not kept.

Genes (97): ABCB1, ABO, AFF1, AHNAK2, AKAP11, AKAP9, AMOT, ANKFY1, ANPEP, AOC1, ARHGEF12, ASCC3, ASH1L, ATF7IP, ATP9A, BCAN, BCAS1, BIVM, CA12, CDHR1, CEACAM5, CFAP97, CGN, CRACR2A, CYP2S1, CYP2W1, DICER1, DMTN, DNAJC2, DOCK11, DPP8, DRD2, DROSHA, DSC2, EIF3CL, ENDOD1, FA2H, FBXO21, FGL2, GALNT3, GALNT5, GBP3, GOLIM4, GPC1, HECA, HIRA, HNF4A, HOXA13, HTATSF1, IL2RG, ITGA2, ITPK1, KDM1A, KHNYN, LAMC2, LARP4B, LRATD2, MARK1, MMP15, MST1R, NBN, NCOA2, NCOA3, NLRC5, NOL8, NRIP1, NSD1, NUB1, NUDT9, PCM1, PCSK9, PDCD4, PHF6, PIK3R2, PIKFYVE, PRR14L, RALGAPB, RAPGEF2, RECQL, REPS1, SEC24A, SEC63, SLC12A7, SLC18A2, SLC26A2, SLC35E1, SMARCAD1, SNX9, SOS1, SOWAHC, SOX4, SP100, SPAG1, SULF2, SYT7, TGFBRAP1, TGS1
Column: CAS-115-3648-s001.xlsx-Sheet1-Unnamed_1

Genes (96): ABCB1, ABO, AFF1, AKAP11, AKAP9, AMOT, ANKFY1, ANPEP, AOC1, ARHGEF12, ASCC3, ASH1L, ATF7IP, ATP9A, BCAN, BCAS1, BIVM, CA12, CDHR1, CEACAM5, CFAP97, CGN, CRACR2A, CYP2S1, CYP2W1, DICER1, DMTN, DOCK11, DPP8, DRD2, DROSHA, DSC2, EIF3CL, ENDOD1, FA2H, FBXO21, FGL2, GALNT3, GALNT5, GBP3, GOLIM4, GPC1, HECA, HIRA, HNF4A, HOXA13, HTATSF1, IL2RG, ITGA2, ITPK1, KDM1A, KHNYN, LAMC2, LARP4B, LRATD2, MARK1, MMP15, MST1R, NBN, NCOA2, NCOA3, NLRC5, NOL8, NOMO2, NRIP1, NSD1, NUB1, NUDT9, PCM1, PCSK9, PDCD4, PHF6, PIK3R2, PIKFYVE, PRR14L, RALGAPB, RAPGEF2, RECQL, REPS1, SEC24A, SEC63, SLC12A7, SLC18A2, SLC26A2, SLC35E1, SMARCAD1, SNX9, SOS1, SOWAHC, SOX4, SP100, SPAG1, SULF2, SYT7, TGFBRAP1, TGS1
Column: CAS-115-3648-s001.xlsx-Sheet1-Unnamed_4

Genes (55): ADCY2, ADGRL2, ADH1B, ANOS1, APOA1, APOC3, ASGR2, ATP8A2, BPIFB1, CAMK2B, CHRDL1, CNTN5, CPLX4, CRB1, CUBN, DAPK1, DEFA5, DGKB, DNAH5, DSCAM, ETV1, FGA, FGB, FGG, GC, GIMAP6, HECW1, HP, KCND2, KCNH5, KCNU1, KLHL1, LPAR1, MEI4, NME5, NPAS3, NRG3, NYAP2, ORM1, OTX2, PLAAT2, PLPP4, RNF103-CHMP3, SERPINC1, SHISA6, SI, SIRPB2, SLC28A1, SLIT3, SP140, TLCD4-RWDD3, TLL1, TMEM132C, TMEM45A, TPO
Column: CAS-115-3648-s001.xlsx-Sheet1-Unnamed_7; CAS-115-3648-s001.xlsx-Sheet1-Unnamed_10

Paper: PMC11531966
